Paper: PMC8065878
Source: Rummagene, which extracts columns of genes from supplementary tables. Genes are given as human symbols even where the study used another organism, and not in the table's order.

Column: diagnostics-11-00615.nxml--Short_Name
Caption: performances than the D-dimers. The details of the ROC curve analysis are provided in **Table 4**  Diagnostic performance for AAD diagnosis of selected biomarkers in the confirmatory cohorths-TnTD-dimersIL-10IL-6PAI1IL-1raIGFBP1
Genes (5): IGFBP1, LTA, SERPINE1, IL10, IL1RN

Column: diagnostics-11-00615.nxml--Biomarker
Genes (5): IL1RN, SERPINE1, IGFBP1, IL10, IL6
